Paper: PMC12194017
Gene lists read by software from the paper's tables and supplementary files (Rummagene). Names were converted to human gene symbols, whatever the organism studied; row order is not kept.

Column: pone.0326670.s001.csv--Gene
Genes (106): ACACA ACACB ACADM ACER1 ACOX3 ACSL1 AGPAT4 ANGPTL4 ARSA ASAH1 ASAH2 BCO1 BMAL1 BMP1 CAV1 CD36 CDK19 CDK8 CERS4 CPT1A CREBBP CTSA CYP17A1 CYP7B1 DEGS1 DEGS2 DGAT2 DHCR24 DHCR7 EBP ELOVL1 ELOVL3 ELOVL4 ELOVL6 ELOVL7 FABP4 FAR2 FDFT1 FHL2 GAL3ST1 GLB1 GPAM GPAT3 HACL1 HELZ2 HEXB HMGCR HSD17B12 HSD17B7 IDH1 IDI2 INPP5K LPCAT2 LPGAT1 LPL LRAT MBOAT2 MED31 MGLL MSMO1 MTM1 MTMR3 MVD NCOA1 NCOA2 NCOR1 NR1D1 NSDHL PHYH PI4KA PIK3C2B PIK3CB PIK3CD PIK3R1 PIK3R6 PLA2G2E PLA2G3 PLA2G4D PLBD1 PLD1 PLPP1 PLPP3 PMVK PPARA PPARG PRKAB2 PRKAG2 RDH11 RORA SAR1B SDC1 SGMS1 SGPP2 SLC25A1 SLC25A17 SLC44A1 SMPD1 SPHK1 SPTLC1 SREBF2 STARD4 STARD5 SYNJ2 TEAD1 TEAD4 TECR

Column: pone.0326670.s002.csv--Gene
Genes (40): ACACA ACACB ACADM ACSL1 AGPAT4 ANGPTL4 BMAL1 CD36 CDK19 CDK8 CPT1A CREBBP DGAT2 ELOVL1 ELOVL3 ELOVL4 ELOVL6 ELOVL7 FDFT1 FHL2 GPAM GPAT3 HELZ2 HMGCR HSD17B12 MED31 NCOA1 NCOA2 NCOR1 NR1D1 PPARA PPARG PRKAB2 PRKAG2 RORA SLC25A1 SREBF2 TEAD1 TEAD4 TECR

Column: pone.0326670.s003.csv--Gene
Genes (42): ACER1 AGPAT4 ARSA ASAH1 ASAH2 CERS4 CTSA DEGS1 DEGS2 DGAT2 GAL3ST1 GLB1 GPAM GPAT3 HEXB INPP5K LPCAT2 LPGAT1 MBOAT2 MGLL MTM1 MTMR3 PI4KA PIK3C2B PIK3CB PIK3CD PIK3R1 PIK3R6 PLA2G2E PLA2G3 PLA2G4D PLBD1 PLD1 PLPP1 PLPP3 SGMS1 SGPP2 SLC44A1 SMPD1 SPHK1 SPTLC1 SYNJ2

Column: pone.0326670.s004.csv--Gene
Genes (15): CFTR CNBP DHCR24 DHCR7 EBP FDFT1 HMGCR HSD17B7 IDI2 INSIG1 INSIG2 MSMO1 MVD NSDHL PMVK

Column: pone.0326670.s005.csv--Gene
Genes (9): ALOXE3 CERS4 CLN8 DEGS1 DEGS2 SGMS1 SMPD1 SPTLC1 TLCD3B
